Paper: PMC8381883
Gene lists read by software from the paper's tables and supplementary files (Rummagene). Names were converted to human gene symbols, whatever the organism studied; row order is not kept.

Column: peerj-09-12016-s001.xlsx-Differentially_expressed_genes-DIFFERENTIALLY_EXPRESSED_GENES_P_0_05_FDR_0_1
Caption: 241 DEG (FDR<0.1): 94 up-regulated, and 147 down-regulated considering values of P < 0.05 (**Table S1**)  Differential gene expression analysis241 DEG (FDR <0.1): 94 up-regulated, and 147 down-regulated considering values of P < 0.05  Click here for additional data file
Genes (231): ABCB10 ACKR1 ACVR1B ADAM15 AK5 ANKH ANKRD22 ANLN APLF APOL6 AQP3 ARAP2 ASCC2 ATP2B1 BABAM1 BAG1 BARD1 BLVRB BRAP BUB1B C1QA C1QB C9orf72 CCDC34 CCR2 CCS CD163 CD28 CD79A CDKN2B CDKN2D CDKN3 CEP85 CHRNA2 CKAP2 CLEC1A CLEC9A CLIP4 CLUH CMAS CNDP2 COL6A2 CYP1B1 DDI1 DDI2 DLGAP5 DNA2 DNAJA4 DNAJC6 DPM2 DPYD ELOF1 EMC3 EMID1 ENDOD1 EPSTI1 ERCC1 ETV7 FAM20B FAM20C FBXO7 FCGR1A FCMR FCRLA FKBP1B FMNL2 FNTA FOLR2 FRMD4A FSTL1 FUNDC2 FZD1 GASK1B GATA1 GBP1 GCSAM GID4 GPBAR1 GPR146 GPX1 GRINA GSDMA GSKIP GUK1 GYPC HAUS1 ICAM4 ID2 IFI35 IFI44 IFI44L IGF2BP2 IL3RA IRF5 ITLN1 JAK2 JAM3 KANK2 KAT2B KIAA1586 KIF15 KLF1 LAP3 LGALS3 LIMK1 LPAR1 LSR LSS LTB LY6E MAP3K7 MASTL MBOAT2 MCOLN2 MGST1 MICAL2 MITD1 MS4A14 MTF1 MVB12B MYOF NANOG NEDD9 NEK1 NETO2 NINJ2 NLK NMNAT3 NRG1 NT5M NUP54 NUSAP1 OAS1 OAZ1 ODC1 OR2W3 OR52K1 OR52K2 ORMDL3 OSBPL5 P2RX4 PAQR7 PARP9 PBX1 PBXIP1 PDCD10 PEPD PHOSPHO1 PLAGL1 PLCB2 PLCXD1 PLD6 PLEK2 PLSCR1 PLXDC1 POC1B POLE2 POLR1D PPBP PPDPF PRDX2 PRDX6 PRMT7 PSMF1 RAB2B RANBP17 RASSF4 RBPMS2 RBX1 RFX2 RGCC RHAG RIN3 RPIA RPL18A RPS12 RPS15A RPS25 SASH1 SLAMF8 SLC25A38 SLC26A6 SLC2A6 SLC38A5 SMARCD3 SMCO4 SMOX SNX22 SPTA1 SRRD ST6GAL2 STAB1 STAT1 STAT2 STAU1 SUSD3 SYNE2 TAGLN2 TBPL1 TCP11L2 TFEC TFRC TK2 TMEM150B TMEM170B TNFAIP6 TNFRSF13C TNS3 TOP1 TPGS2 TRAK2 TRIM22 TSPAN5 TYMP UBA52 UBAP2 UBE2D3 UBE2O UBL5 UBXN6 VRK1 WARS1 WBP2 XAF1 YBX1 YIPF6 ZDHHC20 ZNF106 ZNF215 ZNF569 ZNF860

Column: peerj-09-12016-s001.xlsx-CFG_Upregulated_DEGs-Convergent_functional_genomic_CFG_ranking_for_target_genes-Upregulated_DEGs
Genes (90): ACVR1B ADAM15 ANKRD22 APOL6 ARAP2 ATP2B1 C1QA C1QB C9orf72 CCR2 CD163 CDKN2B CLEC1A CLIP4 CLUH CNDP2 COL6A2 CYP1B1 DDI1 DPYD EPSTI1 ERCC1 ETV7 FAM20C FCGR1A FMNL2 FOLR2 FZD1 GASK1B GBP1 GPBAR1 GSDMA ID2 IFI35 IFI44 IFI44L IL3RA IRF5 JAK2 LAP3 LIMK1 LPAR1 LY6E MCOLN2 MGST1 MS4A14 MTF1 MVB12B MYOF NANOG NEDD9 NETO2 NRG1 OAS1 OR52K1 OR52K2 OSBPL5 P2RX4 PAQR7 PARP9 PEPD PLAGL1 PLCB2 PLCXD1 PLSCR1 PLXDC1 PRMT7 RASSF4 RIN3 SASH1 SLAMF8 SLC26A6 SLC2A6 SMARCD3 SMCO4 STAB1 STAT1 STAT2 SYNE2 TFEC TK2 TMEM150B TMEM170B TNFAIP6 TNS3 TRIM22 TYMP WARS1 XAF1 ZNF106

Column: peerj-09-12016-s001.xlsx-CFG_Downregulated_DEGs-Convergent_functional_genomic_CFG_ranking_for_target_genes-Downregulated_DEGs
Genes (141): ABCB10 ACKR1 AK5 ANKH ANLN APLF AQP3 ASCC2 BABAM1 BAG1 BARD1 BLVRB BRAP BUB1B CCDC34 CCS CD28 CD79A CDKN2D CDKN3 CEP85 CHRNA2 CKAP2 CLEC9A CMAS DDI2 DLGAP5 DNA2 DNAJA4 DNAJC6 DPM2 ELOF1 EMC3 EMID1 ENDOD1 FAM20B FBXO7 FCMR FCRLA FKBP1B FNTA FRMD4A FSTL1 FUNDC2 GATA1 GCSAM GID4 GPR146 GPX1 GRINA GSKIP GUK1 GYPC HAUS1 ICAM4 IGF2BP2 ITLN1 JAM3 KANK2 KAT2B KIAA1586 KIF15 KLF1 LGALS3 LSR LSS LTB MAP3K7 MASTL MBOAT2 MICAL2 MITD1 NEK1 NINJ2 NLK NMNAT3 NT5M NUP54 NUSAP1 OAZ1 ODC1 OR2W3 ORMDL3 PBX1 PBXIP1 PDCD10 PHOSPHO1 PLD6 PLEK2 POC1B POLE2 POLR1D PPBP PPDPF PRDX2 PRDX6 PSMF1 RAB2B RANBP17 RBPMS2 RBX1 RFX2 RGCC RHAG RPIA RPL18A RPS12 RPS15A RPS25 SLC25A38 SLC38A5 SMOX SNX22 SPTA1 SRRD ST6GAL2 STAU1 SUSD3 TAGLN2 TBPL1 TCP11L2 TFRC TNFRSF13C TOP1 TPGS2 TRAK2 TSPAN5 UBA52 UBAP2 UBE2D3 UBE2O UBL5 UBXN6 VRK1 WBP2 YBX1 YIPF6 ZDHHC20 ZNF215 ZNF569 ZNF860
